Gene lists read by software from the paper's tables and supplementary files (Rummagene). Names were converted to human gene symbols, whatever the organism studied; row order is not kept.

Genes (1313): A1BG, A3GALT2, AAGAB, AASDHPPT, ABRA, ABRAXAS1, ABTB2, ACADSB, ACE2, ACKR1, ACOT11, ACOT9, ACSM3, ACSS3, ACTB, ACTG2, ACTR1A, ACY1, ADAM23, ADAMTS15, ADAMTSL5, ADARB2, ADCY2, ADCY5, ADD2, ADGRB1, ADGRF5, ADH1C, ADH4, ADH5, ADM, ADRA1A, ADRA1D, ADRA2B, ADRA2C, AFAP1L1, AGAP2, AGBL2, AGBL3, AGGF1, AIFM3, AJAP1, AJM1, AK4, AKNAD1, ALDH1B1, ALG1L2, AMOT, ANKEF1, ANKK1, ANKRA2, ANKRD24, ANKRD34A, ANKRD36B, ANKRD37, ANKRD50, ANKRD65, ANXA3, ANXA5, ANXA9, AOX1, AP3B2, APBB2, APOA1, APOBEC3B, APOL4, APOM, APRT, AQP1, AQP2, ARHGAP11A, ARHGAP12, ARHGAP22, ARHGAP42, ARHGEF25, ARHGEF39, ARHGEF4, ARID5A, ARL14EP, ARL17B, ARL9, ARNT2, ARPC2, ARRDC4, AS3MT, ASAH2B, ASB12, ASB13, ASIC1, ASIC3, ASL, ASPA, ASPN, ATAD3C, ATAD5, ATF3, ATG101, ATG12, ATP1A1, ATP1A4, ATP1B3, ATP2A2, ATP5F1B, ATP5MG, ATP7B, ATPAF2, AZIN2, B3GALT4, B3GNT7, B4GALNT1, BAIAP2, BASP1, BCAN, BCAT1, BCL2, BCL7B, BDH2, BEGAIN, BEND4, BIK, BLK, BMP3, BMP8B, BMPER, BORCS7, BRCA2, BRD3OS, BRME1, BSN, BTBD6, BTC, BTG2, C11orf24, C11orf65, C15orf61, C17orf100, C17orf114, C17orf58, C1QTNF7, C1RL, C1orf185, C20orf202, C20orf96, C22orf23, C3orf70, C7, C9, CA10, CA9, CAB39L, CACNA1A, CACNA1B, CACNA1D, CALB2, CALHM6, CALML6, CALR, CAMK1G, CAMK2G, CAMKK1, CAND2, CAP1, CAP2, CAPG, CAPN6, CAPNS1, CASKIN1, CASQ1, CATSPERD, CAVIN4, CBLN1, CBX3, CCBE1, CCDC102B, CCDC107, CCDC136, CCDC170, CCDC24, CCDC77, CCDC92B, CCL14, CCL16, CCN1, CCND1, CCT7, CD207, CD226, CD36, CD44, CD72, CD9, CDC16, CDC25A, CDCA7L, CDCP1, CDH11, CDH19, CDH3, CDK2AP2, CDK6, CDKN2AIP, CDO1, CELF5, CENPA, CENPP, CEP135, CEP57, CER1, CERS3, CFAP144, CFAP184, CFAP46, CFAP53, CHD1L, CHGB, CHRM2, CHRM3, CHST3, CHST7, CIP2A, CIRSR, CITED2, CITED4, CKB, CLDN10, CLDN15, CLEC12B, CLEC2B, CLEC4F, CLEC4M, CLIC2, CLMN, CLSTN2, CNDP1, CNN1, CNOT7, CNR1, CNTF, CNTLN, CNTN4, COA5, COL21A1, COL4A3, COL4A4, COL5A3, COL9A2, COL9A3, COMMD3, COPG1, COPS7A, CORIN, COX16, COX4I2, CPNE5, CPXM1, CRBN, CREB5, CRELD2, CRIP2, CRISPLD2, CRNKL1, CRP, CRY2, CRYAB, CRYM, CSAG1, CSF3, CSGALNACT1, CSMD1, CSPG4, CSRNP1, CSRP1, CSRP2, CSTA, CTF1, CTNNA3, CTRL, CTXN2, CWH43, CYFIP2, CYP24A1, CYP27C1, CYP46A1, CYP4A11, CYP51A1, CYSTM1, DAAM2, DBNDD2, DCAF12L2, DCLK3, DCP2, DCPH1, DCUN1D3, DDIT4L, DEMA1, DES, DGKH, DHCR7, DHRS4, DHX58, DIPK1C, DIRAS1, DISP3, DMAC2L, DMPK, DNAAF3, DNAAF9, DNAJA4, DNAJB5, DNAJC15, DNAJC5G, DNPEP, DNTTIP1, DOK6, DPF1, DRAXIN, DRC11, DRC7, DSC2, DTWD1, DUS4L, DUSP1, DUSP10, DUSP26, DUSP3, DUSP8, DYNC1I1, EAPP, EBP, ECM2, ECRG4, EEF2K, EFHC1, EFNA5, EFNB3, EGFLAM, EGR1, EGR2, EHBP1L1, EHD4, EIF2AK3, EIF3E, EIF3M, EIF4B, ELANE, ELOVL3, EMB, EMILIN3, EML2, ENAM, ENPP6, ENTPD5, ENTPD6, EPHA4, EPHA6, EPHB1, EPHB6, EPPK1, ERCC5, ERCC6L, ERI2, ERICH2, ERICH5, ESR1, ESYT1, ETAA1, ETNK1, ETV1, EVI2B, EYA1, EZR, F10, F8A1, FADS2, FAIM2, FAM131B, FAM133A, FAM135A, FAM135B, FAM153A, FAM180A, FAM184B, FAM216B, FAM227B, FAM3B, FAM76A, FAM76B, FAM81A, FAM89A, FAM9C, FANCB, FANCD2, FANCL, FANCM, FAP, FBLN7, FBXO2, FBXO27, FBXO39, FBXO43, FBXW10, FCRL5, FGF1, FGFR1, FGL2, FHIT, FHL1, FIGLA, FKBP7, FLNA, FLNB, FLNC, FLVCR2, FLYWCH2, FMOD, FNBP1L, FNDC5, FOSL2, FOXD4, FOXO3B, FPR2, FRS2, FSTL3, FTCDNL1, FZD3, G6PC2, GABRA3, GABRQ, GADD45A, GALNT17, GALNT18, GALNT2, GARIN4, GASK1A, GBP6, GBP7, GCAT, GCFC2, GEMIN4, GFAP, GFRA1, GFRA3, GGT1, GHR, GJC2, GLIS1, GMDS, GMPPB, GNAZ, GNB1, GNGT2, GOLGA8Q, GORAB, GPC5, GPM6B, GPNMB, GPR137B, GPR143, GPR173, GPR34, GPRASP3, GPRC5D, GPRIN3, GPSM2, GPT, GRAMD2A, GRAP, GREB1L, GRIA4, GRIK3, GRIK4, GRIP2, GRK1, GRM5, GRM7, GRTP1, GSDME, GSN, GSTM1, GSTO2, GSTT2B, GTF2H2C, GUCY1A1, GXYLT2, GYS1, H2AC25, H2AL3, H2AP, H4C11, HAAO, HAS2, HBA1, HBA2, HBB, HBE1, HBEGF, HEBP2, HEMK2, HES4, HEXIM2, HEYL, HIPK4, HK3, HLA-DQB1, HLA-DQB2, HLA-DRB5, HMGB3, HMGCL, HMGCLL1, HMGN3, HORMAD2, HOXB2, HOXC9, HPS3, HPSE, HR, HS3ST1, HSD11B1, HSD17B8, HSDL1, HSPB1, HSPB8, HSPB9, HSPG2, HTR2B, HTRA4, ICAM2, IFFO2, IFI16, IFT70A, IFT74, IGBP1, IGDCC3, IGFBP6, IGSF5, IGSF9, IGSF9B, IL15, IL17B, IL18RAP, IL3RA, IL7, ILDR2, ILK, IMPA2, IMPG2, INAFM2, ING4, INKA2, INPP5J, IP6K3, IPMK, IQCC, IQCJ-SCHIP1, ISM2, ITGA11, ITGA5, ITGA7, ITGAV, ITGB1BP2, ITGB3, ITGB6, ITIH2, ITIH4, ITPKC, ITPR1, ITPRIPL1, JCHAIN, JPH2, KANK4, KANSL1, KATNIP, KAZALD1, KCNA2, KCNC1, KCNG1, KCNJ8, KCNK10, KCNK12, KCNK17, KCNMB1, KCNQ3, KCNS3, KCTD14, KCTD19, KDELR3, KIAA0319, KIAA0408, KIAA0825, KIAA1210, KIAA1755, KIAA1958, KIF14, KIR3DL1, KIZ, KLF17, KLF3, KLHDC7B, KLHL10, KLHL13, KLHL14, KLHL24, KLHL34, KLHL41, KLRB1, KMO, KNDC1, KPNA5, KRT13, KRT222, KRT37, KY, L1CAM, LACTB, LAMA5, LAMB4, LASP1NB, LBX2, LCN2, LDB3, LDHB, LDLR, LDLRAD2, LDLRAD4, LGALS1, LGI3, LHFPL3, LIG1, LIG3, LILRA2, LIMD1, LIMS2, LIN7B, LIPT1, LIX1, LMNA, LNX1, LOC122526780, LOC122539214, LONRF3, LOXL4, LRATD1, LRFN4, LRMDA, LRRC1, LRRC15, LRRC36, LRRC37A2, LRRC37A3, LRRC3B, LRRC3C, LRRC46, LRRC7, LRRC9, LRRTM1, LRRTM2, LSM8, LTA4H, LTBP1, LUM, LVRN, LY6G5B, LYSMD2, MAFF, MAG, MALRD1, MAN2B2, MANBAL, MAOB, MAP4, MAP6, MAP7D2, MAPDA, MAPRE1, MARCHF10, MARCKS, MARS1, MARVELD3, MAT1A, MATN1, MATN3, MBIP, MBNL3, MBP, MBTD1, MC1R, MCM7, MCUB, MDFI, MDFIC, MDK, MED26, MELTF, METTL18, MEX3B, MFAP2, MFSD6, MICALL1, MID1IP1, MINDY4, MITD1, MITF, MLPH, MMP10, MMP26, MN1, MOSPD3, MPP2, MPP3, MPZ, MRAS, MRGPRF, MROH8, MRPL33, MRPS6, MRTFA, MS4A14, MSH4, MSN, MSRB1, MST1, MSTN, MTERF1, MTG1, MTOR, MUC5B, MYADM, MYCBPAP, MYH11, MYH3, MYL6, MYL6B, MYO3B, MYO5C, MYOCOS, MYOM1, MYORG, MYOT, MYOZ1, NACC2, NANOS1, NANS, NAP1L3, NBPF1, NCALD, NCAPG2, NDRG1, NDST3, NDST4, NDUFA8, NES, NETO2, NEURL2, NFYA, NIBAN1, NIPSNAP3B, NLGN3, NLRX1, NME8, NMUR2, NOTCH2NLR, NOX4, NPAS3, NPAS4, NPC1L1, NPIPA5, NPIPA6, NPIPA9, NPIPB15, NPM1, NPM2, NPTN, NPTXR, NR1H4, NR4A1, NR4A2, NR4A3, NR6A1, NRG1, NT5C1A, NT5DC3, NTM, NTPCR, NTRK1, NUCB1, NUDT10, NUDT18, NUP205, NUPR1, NUTM2D, NXNL2, NXPH2, NYAP2, OCRL, ODAD3, OGDH, OGN, OLFM1, OMG, OR2A42, OR4F21, OR51B4, OR51C1, OR51E2, ORC4, ORMDL1, OSGEPL1, OSR1, OXCT2, OXER1, P2RX6, P2RY12, P2RY13, P4HA2, P4HA3, PABIR3, PACSIN2, PAGE4, PAK3, PALS2, PANX2, PAPPA2, PARVB, PATE2, PAWR, PBX3, PCDH17, PCDH20, PCDHA10, PCDHA12, PCDHA13, PCDHAC1, PCDHAC2, PCDHB12, PCDHB6, PCED1A, PCSK1N, PCYT2, PDE11A, PDE1C, PDE3A, PDGFA, PDIA5, PDLIM1, PDLIM3, PDXP, PDZRN4, PEG10, PER1, PERCC1, PERM1, PFN1, PGF, PGK1, PHACTR4, PHETA2, PHF14, PHF19, PHF3, PHIP, PHLDA1, PIEZO1, PIGP, PIGS, PIP5K1C, PIR, PIWIL2, PJVK, PKDCC, PKIA, PLA1A, PLA2G5, PLAC9, PLCXD2, PLEKHB1, PLOD1, PLOD3, PLP2, PLPP4, PLS3, PLXNA2, PLXNB3, PLXNC1, PNCK, PODN, POF1B, POLN, POLR1A, POLR2M, POMGNT2, POPDC1, PPM1L, PPP1R12C, PPP1R14C, PPP2R5B, PRAM1, PREB, PROSER3, PROX2, PRRX1, PRSS35, PRSS48, PRSS8, PRTFDC1, PSD2, PSMA7, PSMC3, PSMC3IP, PSMC5, PSMD13, PTGDS, PTGER1, PTGES, PTGES3L, PTGFRN, PTH2R, PTP4A3, PTPDC1, PTPN14, PTPRD, PURG, PVR, PXK, QRFPR, RAB39A, RAB39B, RAB40A, RAB44, RAB9A, RAB9B, RALGAPA2, RASAL1, RASGEF1C, RASGRP2, RASL12, RASSF4, RASSF8, RBBP8, RBFOX3, RBKS, RBM41, RBM43, RCAN1, RCAN3, RCBTB2, RCHY1, RD3, REELD1, REEP1, REEP2, RELL2, RFESD, RGPD4, RGPD6, RGS11, RGS9, RHBDL1, RHBDL3, RHEB, RHEBL1, RHO, RHOB, RIN3, RIPOR2, RIPPLY3, RMDN2, RND2, RNF112, RNF115, RNF19B, RNF32, ROR1, RPE65, RPL9, RPS6KL1, RRAS, RSPH4A, RTL3, RTL5, RTL8C, RTN4RL2, RUFY3, RWDD2A, S100A11, S100A14, S100B, SAG, SAMD14, SAMHD1, SAPCD1, SCAMP5, SCGB1D2, SCGB2A1, SCN11A, SCRG1, SCX, SDC4, SDHB, SEC16B, SELE, SELENOH, SELENOP, SELENOW, SEMA3B, SEMA4G, SEPSECS, SERF1A, SERPINA6, SERPINE1, SESN3, SEZ6, SFR1, SFXN3, SGSM3, SH3YL1, SHISA9, SIAH1, SLC13A4, SLC16A12, SLC16A8, SLC19A2, SLC1A7, SLC22A13, SLC25A12, SLC25A36, SLC25A4, SLC26A7, SLC29A4, SLC2A3, SLC34A2, SLC38A6, SLC39A14, SLC39A3, SLC39A7, SLC40A1, SLC46A3, SLC51B, SLC5A2, SLC5A6, SLC5A7, SLC6A1, SLC7A1, SLC7A4, SLC7A8, SLC8A2, SLC9B1, SLF1, SLFN13, SLFN5, SLITRK4, SLITRK6, SLMAP, SLURP2, SMARCA1, SMARCD2, SMCO4, SMIM17, SMIM8, SMN1, SMTN, SNPH, SNTG2, SNX10, SNX11, SNX12, SNX18, SNX20, SNX21, SNX30, SORCS3, SORT1, SOX2, SOX4, SP3, SP5, SPAAR, SPAG4, SPAST, SPATA21, SPATA2L, SPATC1L, SPEF1, SPIB, SPMAP2, SPNS1, SPOCK3, SPOP, SPRY2, SPTAN1, SREK1, SRPK3, SRPX, SRRM3, SSH2, SSNA1, SSR3, STAC, STAC2, STAT3, STBD1, STK26, STMN4, STON1-GTF2A1L, STPG4, STX2, STYXL1, SUGCT, SULT1A3, SULT4A1, SUN2, SVOP, SWT1, SYCP2, SYCP2L, SYNM, SYPL2, SYT11, SYT17, TAC1, TACR1, TAF10, TAF5L, TAF7L, TAF9, TAGLN, TAPBPL, TARBP1, TASL, TBC1D3F, TBC1D8B, TBCK, TBX4, TCAP, TCEAL5, TCFL5, TCP11, TCTN3, TDRD12, TDRP, TENM1, TEX12, TFAP2A, TFAP2C, TGFB1I1, TGFB3, TGFBI, TGM1, TIA1, TIFAB, TIMP3, TIMP4, TINAGL1, TIPARP, TIPE2, TLDC2, TLN1, TLR6, TLR8, TMEM130, TMEM221, TMEM229B, TMEM231, TMEM238, TMEM255A, TMEM31, TMEM43, TMEM86B, TMEM98, TMOD1, TMOD4, TMPRSS9, TMSB15A, TNFRSF12A, TNFRSF17, TNFSF13B, TNMD, TNNC2, TNNT2, TNR, TNS1, TOP1MT, TP53INP2, TP53TG3D, TPM1, TPM2, TPM3, TPM4, TPPP, TPST2, TRADD, TRAF5, TRAIP, TREH, TRIB1, TRIM23, TRIM24, TRIM33, TRIM36, TRIM7, TRMT44, TRPC5, TRPM4, TRPV2, TSLIG3A, TSPAN15, TSPYL2, TSR3, TSSK4, TSTD1, TTC32, TTK, TTLL5, TTPA, TTPAL, TTYH1, TUBA1B, TUBA1C, TUBB2A, TUBB4A, TUBB6, TUFT1, TXLNB, TXNDC12, TXNRD2, TYROBP, UACA, UBE2C, UBE2D1, UBL3, UBXN8, ULBP2, UNC13B, UNC5A, UNC5D, UNC79, UPF2, UPP2, UQCC2, UQCRHL, USP2, USP44, USP50, USP51, USP54, UTP23, VASH2, VASP, VAV3, VCL, VDAC1, VEGFC, VIP, VLDLR, VPS33B, VPS9D1, VSIG8, VSTM5, VWA2, VWCE, VWDE, WASHC1, WDR1, WDSUB1, WFDC10B, WFDC3, WIPF3, XK, XKR4, YAE1, ZBED11, ZBED5, ZBTB44, ZFAND1, ZFP90, ZKSCAN8, ZMAT4, ZNF100, ZNF135, ZNF180, ZNF224, ZNF23, ZNF232, ZNF260, ZNF285, ZNF286A, ZNF3, ZNF300, ZNF302, ZNF326, ZNF331, ZNF385B, ZNF391, ZNF43, ZNF559-ZNF177, ZNF582, ZNF596, ZNF608, ZNF616, ZNF624, ZNF704, ZNF711, ZNF713, ZNF730, ZNF738, ZNF766, ZNF77, ZNF814, ZNF837, ZNF84, ZNF85, ZNF93, ZP2, ZSCAN30
Column: 43032_2025_1893_MOESM3_ESM.tsv--Mart_ensembl_gene_id; 43032_2025_1893_MOESM3_ESM.tsv--Ensembl

Genes (1308): A1BG, A3GALT2, AAGAB, AASDHPPT, ABRA, ABRAXAS1, ABTB2, ACADSB, ACE2, ACKR1, ACOT11, ACOT9, ACSM3, ACSS3, ACTB, ACTG2, ACTR1A, ACY1, ADAM23, ADAMTS15, ADAMTSL5, ADARB2, ADCY2, ADCY5, ADD2, ADGRB1, ADGRF5, ADH1C, ADH4, ADH5, ADM, ADRA1A, ADRA1D, ADRA2B, ADRA2C, AFAP1L1, AGAP2, AGBL2, AGBL3, AGGF1, AIFM3, AJAP1, AJM1, AK4, AKNAD1, ALDH1B1, ALG1L2, AMOT, ANKEF1, ANKK1, ANKRA2, ANKRD24, ANKRD34A, ANKRD36B, ANKRD37, ANKRD50, ANKRD65, ANXA3, ANXA5, ANXA9, AOX1, AP3B2, APBB2, APOA1, APOBEC3B, APOL4, APOM, APRT, AQP1, AQP2, ARHGAP11A, ARHGAP12, ARHGAP22, ARHGAP42, ARHGEF25, ARHGEF39, ARHGEF4, ARID5A, ARL14EP, ARL9, ARNT2, ARPC2, ARRDC4, AS3MT, ASAH2B, ASB12, ASB13, ASIC1, ASIC3, ASL, ASPA, ASPN, ATAD3C, ATAD5, ATF3, ATG101, ATG12, ATP1A1, ATP1A4, ATP1B3, ATP2A2, ATP5F1B, ATP5MG, ATP7B, ATPAF2, AZIN2, B3GALT4, B3GNT7, B4GALNT1, BAIAP2, BASP1, BCAN, BCAT1, BCL2, BCL7B, BDH2, BEGAIN, BEND4, BIK, BLK, BMP3, BMP8B, BMPER, BORCS7, BRCA2, BRD3OS, BRME1, BSN, BTBD6, BTC, BTG2, C11orf24, C11orf65, C15orf61, C17orf100, C17orf114, C17orf58, C1QTNF7, C1RL, C1orf185, C20orf202, C20orf96, C22orf23, C3orf70, C7, C9, CA10, CA9, CAB39L, CACNA1A, CACNA1B, CACNA1D, CALB2, CALHM6, CALML6, CALR, CAMK1G, CAMK2G, CAMKK1, CAND2, CAP1, CAP2, CAPG, CAPN6, CAPNS1, CASKIN1, CASQ1, CATSPERD, CAVIN4, CBLN1, CBX3, CCBE1, CCDC102B, CCDC107, CCDC136, CCDC170, CCDC24, CCDC77, CCDC92B, CCL14, CCL16, CCN1, CCND1, CCT7, CD207, CD226, CD36, CD44, CD72, CD9, CDC16, CDC25A, CDCA7L, CDCP1, CDH11, CDH19, CDH3, CDK2AP2, CDK6, CDKN2AIP, CDO1, CELF5, CENPA, CENPP, CEP135, CEP57, CER1, CERS3, CFAP144, CFAP184, CFAP46, CFAP53, CHD1L, CHGB, CHRM2, CHRM3, CHST3, CHST7, CIP2A, CIRSR, CITED2, CITED4, CKB, CLDN10, CLDN15, CLEC12B, CLEC2B, CLEC4F, CLEC4M, CLIC2, CLMN, CLSTN2, CNDP1, CNN1, CNOT7, CNR1, CNTF, CNTLN, CNTN4, COA5, COL21A1, COL4A3, COL4A4, COL5A3, COL9A2, COL9A3, COMMD3, COPG1, COPS7A, CORIN, COX16, COX4I2, CPNE5, CPXM1, CRBN, CREB5, CRELD2, CRIP2, CRISPLD2, CRNKL1, CRP, CRY2, CRYAB, CRYM, CSAG1, CSF3, CSGALNACT1, CSMD1, CSPG4, CSRNP1, CSRP1, CSRP2, CSTA, CTF1, CTNNA3, CTRL, CTXN2, CWH43, CYFIP2, CYP24A1, CYP27C1, CYP46A1, CYP4A11, CYP51A1, CYSTM1, DAAM2, DBNDD2, DCAF12L2, DCLK3, DCP2, DCPH1, DCUN1D3, DDIT4L, DEMA1, DES, DGKH, DHCR7, DHRS4, DHX58, DIPK1C, DIRAS1, DISP3, DMAC2L, DMPK, DNAAF3, DNAAF9, DNAJA4, DNAJB5, DNAJC15, DNAJC5G, DNPEP, DNTTIP1, DOK6, DPF1, DRAXIN, DRC11, DRC7, DSC2, DTWD1, DUS4L, DUSP1, DUSP10, DUSP26, DUSP3, DUSP8, DYNC1I1, EAPP, EBP, ECM2, ECRG4, EEF2K, EFHC1, EFNA5, EFNB3, EGFLAM, EGR1, EGR2, EHBP1L1, EHD4, EIF2AK3, EIF3E, EIF3M, EIF4B, ELANE, ELOVL3, EMB, EMILIN3, EML2, ENAM, ENPP6, ENTPD5, ENTPD6, EPHA4, EPHA6, EPHB1, EPHB6, EPPK1, ERCC5, ERCC6L, ERI2, ERICH2, ERICH5, ESR1, ESYT1, ETAA1, ETNK1, ETV1, EVI2B, EYA1, EZR, F10, F8A1, FADS2, FAIM2, FAM131B, FAM133A, FAM135A, FAM135B, FAM153A, FAM180A, FAM184B, FAM216B, FAM227B, FAM3B, FAM76A, FAM76B, FAM81A, FAM89A, FAM9C, FANCB, FANCD2, FANCL, FANCM, FAP, FBLN7, FBXO2, FBXO27, FBXO39, FBXO43, FBXW10, FCRL5, FGF1, FGFR1, FGL2, FHIT, FHL1, FIGLA, FKBP7, FLNA, FLNB, FLNC, FLVCR2, FLYWCH2, FMOD, FNBP1L, FNDC5, FOSL2, FOXD4, FOXO3B, FPR2, FRS2, FSTL3, FTCDNL1, FZD3, G6PC2, GABRA3, GABRQ, GADD45A, GALNT17, GALNT18, GALNT2, GARIN4, GASK1A, GBP6, GBP7, GCAT, GCFC2, GEMIN4, GFAP, GFRA1, GFRA3, GGT1, GHR, GJC2, GLIS1, GMDS, GMPPB, GNAZ, GNB1, GNGT2, GOLGA8Q, GORAB, GPC5, GPM6B, GPNMB, GPR137B, GPR143, GPR173, GPR34, GPRASP3, GPRC5D, GPRIN3, GPSM2, GPT, GRAMD2A, GRAP, GREB1L, GRIA4, GRIK3, GRIK4, GRIP2, GRK1, GRM5, GRM7, GRTP1, GSDME, GSN, GSTM1, GSTO2, GSTT2B, GTF2H2C, GUCY1A1, GXYLT2, GYS1, H2AC25, H2AL3, H2AP, H4C11, HAAO, HAS2, HBA1, HBA2, HBB, HBE1, HBEGF, HEBP2, HEMK2, HES4, HEXIM2, HEYL, HIPK4, HK3, HMGB3, HMGCL, HMGCLL1, HMGN3, HORMAD2, HOXB2, HOXC9, HPS3, HPSE, HR, HS3ST1, HSD11B1, HSD17B8, HSDL1, HSPB1, HSPB8, HSPB9, HSPG2, HTR2B, HTRA4, ICAM2, IFFO2, IFI16, IFT70A, IFT74, IGBP1, IGDCC3, IGFBP6, IGSF5, IGSF9, IGSF9B, IL15, IL17B, IL18RAP, IL3RA, IL7, ILDR2, ILK, IMPA2, IMPG2, INAFM2, ING4, INKA2, INPP5J, IP6K3, IPMK, IQCC, ISM2, ITGA11, ITGA5, ITGA7, ITGAV, ITGB1BP2, ITGB3, ITGB6, ITIH2, ITIH4, ITPKC, ITPR1, ITPRIPL1, JCHAIN, JPH2, KANK4, KANSL1, KATNIP, KAZALD1, KCNA2, KCNC1, KCNG1, KCNJ8, KCNK10, KCNK12, KCNK17, KCNMB1, KCNQ3, KCNS3, KCTD14, KCTD19, KDELR3, KIAA0319, KIAA0408, KIAA0825, KIAA1210, KIAA1755, KIAA1958, KIF14, KIR3DL1, KIZ, KLF17, KLF3, KLHDC7B, KLHL10, KLHL13, KLHL14, KLHL24, KLHL34, KLHL41, KLRB1, KMO, KNDC1, KPNA5, KRT13, KRT222, KRT37, KY, L1CAM, LACTB, LAMA5, LAMB4, LASP1NB, LBX2, LCN2, LDB3, LDHB, LDLR, LDLRAD2, LDLRAD4, LGALS1, LGI3, LHFPL3, LIG1, LIG3, LILRA2, LIMD1, LIMS2, LIN7B, LIPT1, LIX1, LMNA, LNX1, LOC102723407, LOC122526780, LOC122539214, LOC124905564, LONRF3, LOXL4, LRATD1, LRFN4, LRMDA, LRRC1, LRRC15, LRRC36, LRRC37A3, LRRC3B, LRRC3C, LRRC46, LRRC7, LRRC9, LRRTM1, LRRTM2, LSM8, LTA4H, LTBP1, LUM, LVRN, LY6G5B, LYSMD2, MAFF, MAG, MALRD1, MAN2B2, MANBAL, MAOB, MAP4, MAP6, MAP7D2, MAPDA, MAPRE1, MARCHF10, MARCKS, MARS1, MARVELD3, MAT1A, MATN1, MATN3, MBIP, MBNL3, MBP, MBTD1, MC1R, MCM7, MCUB, MDFI, MDFIC, MDK, MED26, MELTF, METTL18, MEX3B, MFAP2, MFSD6, MICALL1, MID1IP1, MINDY4, MITD1, MITF, MLPH, MMP10, MMP26, MN1, MOSPD3, MPP2, MPP3, MPZ, MRAS, MRGPRF, MROH8, MRPL33, MRPS6, MRTFA, MS4A14, MSH4, MSN, MSRB1, MST1, MSTN, MT-ND6, MTERF1, MTG1, MTOR, MUC5B, MYADM, MYCBPAP, MYH11, MYH3, MYL6, MYL6B, MYO3B, MYO5C, MYOCOS, MYOM1, MYORG, MYOT, MYOZ1, NACC2, NANOS1, NANS, NAP1L3, NBPF1, NCALD, NCAPG2, NDRG1, NDST3, NDST4, NDUFA8, NES, NETO2, NEURL2, NFYA, NIBAN1, NIPSNAP3B, NLGN3, NLRX1, NME8, NMUR2, NOTCH2NLR, NOX4, NPAS3, NPAS4, NPC1L1, NPIPA5, NPIPA6, NPIPA9, NPIPB15, NPM1, NPM2, NPTN, NPTXR, NR1H4, NR4A1, NR4A2, NR4A3, NR6A1, NRG1, NT5C1A, NT5DC3, NTM, NTPCR, NTRK1, NUCB1, NUDT10, NUDT18, NUP205, NUPR1, NUTM2D, NXNL2, NXPH2, NYAP2, OCRL, ODAD3, OGDH, OGN, OLFM1, OMG, OR2A42, OR4F21, OR51B4, OR51C1, OR51E2, ORC4, ORMDL1, OSGEPL1, OSR1, OXCT2, OXER1, P2RX6, P2RY12, P2RY13, P4HA2, P4HA3, PABIR3, PACSIN2, PAGE4, PAK3, PALS2, PANX2, PAPPA2, PARVB, PATE2, PAWR, PBX3, PCDH17, PCDH20, PCDHA10, PCDHA12, PCDHA13, PCDHAC1, PCDHAC2, PCDHB12, PCDHB6, PCED1A, PCSK1N, PCYT2, PDE11A, PDE1C, PDE3A, PDGFA, PDIA5, PDLIM1, PDLIM3, PDXP, PDZRN4, PEG10, PER1, PERCC1, PERM1, PFN1, PGF, PGK1, PHACTR4, PHETA2, PHF14, PHF19, PHF3, PHIP, PHLDA1, PIEZO1, PIGP, PIGS, PIP5K1C, PIR, PIWIL2, PJVK, PKDCC, PKIA, PLA1A, PLA2G5, PLAC9, PLCXD2, PLEKHB1, PLOD1, PLOD3, PLP2, PLPP4, PLS3, PLXNA2, PLXNB3, PLXNC1, PNCK, PODN, POF1B, POLN, POLR1A, POLR2M, POMGNT2, POPDC1, PPM1L, PPP1R12C, PPP1R14C, PPP2R5B, PRAM1, PREB, PROSER3, PROX2, PRRX1, PRSS35, PRSS48, PRSS8, PRTFDC1, PSD2, PSMA7, PSMC3, PSMC3IP, PSMC5, PSMD13, PTGDS, PTGER1, PTGES, PTGES3L, PTGFRN, PTH2R, PTP4A3, PTPDC1, PTPN14, PTPRD, PURG, PVR, PXK, QRFPR, RAB39A, RAB39B, RAB40A, RAB44, RAB9A, RAB9B, RALGAPA2, RASAL1, RASGEF1C, RASGRP2, RASL12, RASSF4, RASSF8, RBBP8, RBFOX3, RBKS, RBM41, RBM43, RCAN1, RCAN3, RCBTB2, RCHY1, RD3, REELD1, REEP1, REEP2, RELL2, RFESD, RGPD4, RGPD6, RGS11, RGS9, RHBDL1, RHBDL3, RHEB, RHEBL1, RHO, RHOB, RIN3, RIPOR2, RIPPLY3, RMDN2, RND2, RNF112, RNF115, RNF19B, RNF32, ROR1, RPE65, RPL9, RPS6KL1, RRAS, RSPH4A, RTL3, RTL5, RTL8C, RTN4RL2, RUFY3, RWDD2A, S100A11, S100A14, S100B, SAG, SAMD14, SAMHD1, SAPCD1, SCAMP5, SCGB1D2, SCGB2A1, SCN11A, SCRG1, SCX, SDC4, SDHB, SEC16B, SELE, SELENOH, SELENOP, SELENOW, SEMA3B, SEMA4G, SEPSECS, SERF1A, SERPINA6, SERPINE1, SESN3, SEZ6, SFR1, SFXN3, SGSM3, SH3YL1, SHISA9, SIAH1, SLC13A4, SLC16A12, SLC16A8, SLC19A2, SLC1A7, SLC22A13, SLC25A12, SLC25A36, SLC25A4, SLC26A7, SLC29A4, SLC2A3, SLC34A2, SLC38A6, SLC39A14, SLC39A3, SLC39A7, SLC40A1, SLC46A3, SLC51B, SLC5A2, SLC5A6, SLC5A7, SLC6A1, SLC7A1, SLC7A4, SLC7A8, SLC8A2, SLC9B1, SLF1, SLFN13, SLFN5, SLITRK4, SLITRK6, SLMAP, SLURP2, SMARCA1, SMARCD2, SMCO4, SMIM17, SMIM8, SMN1, SMTN, SNPH, SNTG2, SNX10, SNX11, SNX12, SNX18, SNX20, SNX21, SNX30, SORCS3, SORT1, SOX2, SOX4, SP3, SP5, SPAAR, SPAG4, SPAST, SPATA21, SPATA2L, SPATC1L, SPEF1, SPIB, SPMAP2, SPNS1, SPOCK3, SPOP, SPRY2, SPTAN1, SREK1, SRPK3, SRPX, SRRM3, SSH2, SSNA1, SSR3, STAC, STAC2, STAT3, STBD1, STK26, STMN4, STPG4, STX2, STYXL1, SUGCT, SULT1A3, SULT4A1, SUN2, SVOP, SWT1, SYCP2, SYCP2L, SYNM, SYPL2, SYT11, SYT17, TAC1, TACR1, TAF10, TAF5L, TAF7L, TAF9, TAGLN, TAPBPL, TARBP1, TASL, TBC1D3F, TBC1D8B, TBCK, TBX4, TCAP, TCEAL5, TCFL5, TCP11, TCTN3, TDRD12, TDRP, TENM1, TEX12, TFAP2A, TFAP2C, TGFB1I1, TGFB3, TGFBI, TGM1, TIA1, TIFAB, TIMP3, TIMP4, TINAGL1, TIPARP, TIPE2, TLDC2, TLN1, TLR6, TLR8, TMEM130, TMEM221, TMEM229B, TMEM231, TMEM238, TMEM255A, TMEM31, TMEM43, TMEM86B, TMEM98, TMOD1, TMOD4, TMPRSS9, TMSB15A, TNFRSF12A, TNFRSF17, TNFSF13B, TNMD, TNNC2, TNNT2, TNR, TNS1, TOP1MT, TP53INP2, TP53TG3, TPM1, TPM2, TPM3, TPM4, TPPP, TPST2, TRADD, TRAF5, TRAIP, TREH, TRIB1, TRIM23, TRIM24, TRIM33, TRIM36, TRIM7, TRMT44, TRPC5, TRPM4, TRPV2, TSLIG3A, TSPAN15, TSPYL2, TSR3, TSSK4, TSTD1, TTC32, TTK, TTLL5, TTPA, TTPAL, TTYH1, TUBA1B, TUBA1C, TUBB2A, TUBB4A, TUBB6, TUFT1, TXLNB, TXNDC12, TXNRD2, TYROBP, UACA, UBE2C, UBE2D1, UBL3, UBXN8, ULBP2, UNC13B, UNC5A, UNC5D, UNC79, UPF2, UPP2, UQCC2, UQCRHL, USP2, USP44, USP50, USP51, USP54, UTP23, VASH2, VASP, VAV3, VCL, VDAC1, VEGFC, VIP, VLDLR, VPS33B, VPS9D1, VSIG8, VSTM5, VWA2, VWCE, VWDE, WASHC1, WDR1, WDSUB1, WFDC10B, WFDC3, WIPF3, XK, XKR4, YAE1, ZBED11, ZBED5, ZBTB44, ZFAND1, ZFP90, ZKSCAN8, ZMAT4, ZNF100, ZNF135, ZNF180, ZNF224, ZNF23, ZNF232, ZNF260, ZNF285, ZNF286A, ZNF3, ZNF300, ZNF302, ZNF326, ZNF331, ZNF385B, ZNF391, ZNF43, ZNF582, ZNF596, ZNF608, ZNF616, ZNF624, ZNF704, ZNF711, ZNF713, ZNF730, ZNF738, ZNF766, ZNF77, ZNF814, ZNF837, ZNF84, ZNF85, ZNF93, ZP2, ZSCAN30
Column: 43032_2025_1893_MOESM3_ESM.tsv--SYMBOL

Genes (480): ABCB1, ABCB8, ABCG1, ABCG2, ABHD16A, ABTB2, ACSS3, ACYP1, ADAM9, ADAMTS14, ADAMTS7, ADAMTS9, ADAMTSL1, ADAP1, ADGRB1, ADM, AGRN, AJAP1, AKR1C1, ALDH3B1, ALOX15B, ALPK2, AMDHD2, ANG, ANKEF1, ANKHD1-EIF4EBP3, ANLN, ANO5, ANTXR1, APCDD1L, APLN, APOA1, APOL4, AR, ARAP2, ARFGAP3, ARHGAP11A, ARL9, ARTN, ASB12, ASIC3, ATP8B4, BAAT, BASP1, BCAP31, BCAR1, BCL11A, BICRA, BMP3, BTBD16, BTC, C12orf75, C13orf46, C1QA, C1QC, C1RL, C1orf115, C4A, C4B, C4orf50, C4orf54, C5AR1, CA10, CACNA1A, CACNA2D2, CACNB2, CACNG4, CADM2, CADPS, CALML6, CAMK2N2, CAPN6, CBX8, CCBE1, CCDC152, CCDC184, CCDC92B, CCIN, CCL14, CCSER1, CD63, CDC25A, CDCA3, CDH19, CDR2L, CEP55, CERS1, CHD1L, CHRD, CHRDL2, CHRM3, CHRNA5, CHTF8, CIART, CIT, CKAP2L, CLCNKB, CLDN5, CLEC4A, CLSPN, CLSTN2, CLSTN3, CMA1, CNFN, CNTN4, COL13A1, COL18A1, COL4A1, COL4A2, COL9A3, COLEC11, CPA6, CPNE4, CRABP2, CRHBP, CSAG1, CSDC2, CSNK2A3, CSPG4, CTIF, CTSG, CTTN, CTXN2, CUX1, CYBA, DBN1, DCAF12L1, DDIT4, DDIT4L, DEPDC7, DEPP1, DGKI, DNAAF8, DNAI7, DNAJC5G, DOK5, DSCAM, DUSP14, DYNC1I1, E2F1, ECRG4, EGFL6, EIF3C, ELN, EML5, ENAM, ENPP6, EPHA4, EPHA6, EPS8, ERVFRD-1, ESCO2, EVA1C, EVPL, EXPH5, EXTL1, F10, F5, FAM131B, FAM13C, FAM171A1, FAM20A, FAM217B, FAM81A, FAM89B, FAM9B, FN1, FOXI2, FOXO1, FOXP2, FTH1, GADD45A, GAP43, GDPD5, GFRA3, GJA1, GLB1L3, GLDN, GNG8, GPC1, GPM6B, GPR17, GPR37, GPR63, GRIK4, GRP, GSAP, GSC, GSTO2, GYG2, H2AC4, H2AC7, HAGHL, HBEGF, HGS, HOXB9, HPSE, HRCT1, HS3ST1, HSD17B6, HSF4, HSPA2, HSPB1, HSPB7, HTR2B, IGSF21, IL5RA, INAFM1, INAVA, INCA1, IQGAP3, IQSEC3, ISM1, ITGA5, ITGAV, ITGB5, ITGBL1, ITM2A, JOSD2, KANK4, KCNA2, KCNK2, KCNMB3, KCTD14, KIAA0408, KIAA0513, KIAA1549L, KIF13B, KLF14, KLHL33, KLHL34, KLHL41, KRT85, KRTCAP2, KY, LANCL3, LDHC, LIG3, LIN7A, LINS1, LIX1, LMF1, LMO3, LOC400499, LOXL1, LOXL2, LPA, LRCOL1, LRRC15, LRRC7, LRRC8B, LRRTM1, LY75, LYSMD4, MAFB, MAMDC4, MAP2K3, MAS1L, MCRIP1, MEDAG, MFGE8, MGP, MICALL2, MLPH, MMP14, MPIG6B, MPLKIP, MPV17L, MPZ, MRGPRX2, MROH1, MRPL54, MS4A2, MSL2, MST1, MTHFS, MUC12, MXRA8, MYB, MYH3, MYO1E, MYOT, NAGS, NAV2, NCOR2, NDOR1, NDRG2, NDUFA9, NETO1, NFASC, NFE2, NNMT, NOS1AP, NOXO1, NPIPB13, NR1D2, NR4A3, NRXN1, NRXN3, NT5C1A, NTM, NTN1, NTN4, OPLAH, OPN4, OXTR, P2RY2, PAGE4, PAIP2B, PAK3, PAM, PAMR1, PBX4, PCLAF, PCSK1, PCSK2, PDE1C, PDLIM1, PGCKA1, PGGHG, PGM2L1, PHETA1, PHLDA2, PIDD1, PIK3R1, PLA2G2C, PLAC8L1, PLD5, PLK5, PLXNB1, PMP2, PODXL, PPP1R13L, PRKCA, PRLHR, PRR16, PRRT3, PRSS23, PTCHD4, PTGER1, PTGER3, PTPN13, PTTG2, PXN, PYGB, PZP, RAB40A, RASA4, RASA4B, RASGEF1C, RASL10B, RELL2, REPS2, RFTN1, RGS13, RGS2, RGS9, RHO, RHPN1, RIMS4, RND2, RNF166, ROGDI, RPE65, RPRM, RTN4, RUNDC3B, S100B, S100Z, SACK1D, SAPCD1, SCAMP5, SCAND3, SELE, SFRP5, SGMS2, SH3GL2, SH3PXD2B, SIAH2, SIGLEC8, SLC16A1, SLC16A9, SLC19A2, SLC19A3, SLC27A6, SLC29A4, SLC39A14, SLC51B, SLC52A2, SLC75A1, SLC7A4, SLC8A3, SLC9A5, SLFN13, SLITRK4, SLITRK5, SLITRK6, SMAGP, SMOC1, SOD3, SOX10, SPC24, SPDYE1, SPECC1, SPEF2, SPIN2B, SPMAP2, SPOCD1, SPOCK3, SPSB1, SRPX2, ST8SIA6, STAB1, STC1, STK32B, SUSD6, SVIP, SYNC, SYT11, SYT12, SYT17, SYT5, SYTL4, TAF10, TAF7L, TCIRG1, TEAD4, TENM1, TESK2, TESPA1, TEX15, TFAP2C, TG, THBS2, THEMIS2, TIPARP, TK1, TLE6, TMEM218, TMEM221, TMEM255B, TMIGD3, TMOD4, TMSB4X, TNC, TNFRSF8, TNXB, TRIB1, TRIM29, TRIM73, TSLP, TTPA, TTYH3, TUFT1, TWIST2, TYRO3, UBE2QL1, UBXN10, UHRF1, UNC13A, UNC5A, UQCC4, URB1, VAT1L, VAV3, VCAN, VDR, VSTM5, VWDE, WNT5B, XIRP1, XKR4, ZBTB39, ZCCHC12, ZFP3, ZNF331, ZNF358, ZNF518B, ZNF536, ZNF599
Column: 43032_2025_1893_MOESM4_ESM.tsv--Mart_ensembl_gene_id; 43032_2025_1893_MOESM4_ESM.tsv--Ensembl

Genes (490): ABCB1, ABCB8, ABCG1, ABCG2, ABHD16A, ABTB2, ACSS3, ACYP1, ADAM9, ADAMTS14, ADAMTS7, ADAMTS9, ADAMTSL1, ADAP1, ADGRB1, ADM, AGRN, AJAP1, AKR1C1, ALDH3B1, ALOX15B, ALPK2, AMDHD2, ANG, ANKEF1, ANLN, ANO5, ANTXR1, APCDD1L, APLN, APOA1, APOL4, AR, ARAP2, ARFGAP3, ARHGAP11A, ARL9, ARTN, ASB12, ASIC3, ATP8B4, BAAT, BASP1, BCAP31, BCAR1, BCL11A, BICRA, BMP3, BTBD16, BTC, C12orf75, C13orf46, C1QA, C1QC, C1RL, C1orf115, C4A, C4B, C4orf50, C4orf54, C5AR1, CA10, CACNA1A, CACNA2D2, CACNB2, CACNG4, CADM2, CADPS, CALML6, CAMK2N2, CAPN6, CBX8, CCBE1, CCDC152, CCDC184, CCDC92B, CCIN, CCL14, CCSER1, CD63, CDC25A, CDCA3, CDH19, CDR2L, CEP55, CERS1, CHD1L, CHRD, CHRDL2, CHRM3, CHRNA5, CHTF8, CIART, CIT, CKAP2L, CLCNKB, CLDN5, CLEC4A, CLSPN, CLSTN2, CLSTN3, CMA1, CNFN, CNTN4, COL13A1, COL18A1, COL4A1, COL4A2, COL9A3, COLEC11, CPA6, CPNE4, CRABP2, CRHBP, CSAG1, CSDC2, CSNK2A3, CSPG4, CTIF, CTSG, CTTN, CTXN2, CUX1, CYBA, DBN1, DCAF12L1, DDIT4, DDIT4L, DEPDC7, DEPP1, DGKI, DNAAF8, DNAI7, DNAJC5G, DOK5, DSCAM, DUSP14, DYNC1I1, E2F1, ECRG4, EGFL6, EIF3C, ELN, EML5, ENAM, ENPP6, EPHA4, EPHA6, EPS8, ESCO2, EVA1C, EVPL, EXPH5, EXTL1, F10, F5, FAM131B, FAM13C, FAM171A1, FAM20A, FAM217B, FAM81A, FAM89B, FAM9B, FN1, FOXI2, FOXO1, FOXP2, FTH1, GADD45A, GAP43, GDPD5, GFRA3, GJA1, GLB1L3, GLDN, GNG8, GPC1, GPM6B, GPR17, GPR37, GPR63, GRIK4, GRP, GSAP, GSC, GSTO2, GYG2, H2AC4, H2AC7, HAGHL, HBEGF, HGS, HOXB9, HPSE, HRCT1, HS3ST1, HSD17B6, HSF4, HSPA2, HSPB1, HSPB7, HTR2B, IGSF21, IL5RA, INAFM1, INAVA, INCA1, IQGAP3, IQSEC3, ISM1, ITGA5, ITGAV, ITGB5, ITGBL1, ITM2A, JOSD2, KANK4, KCNA2, KCNK2, KCNMB3, KCTD14, KIAA0408, KIAA0513, KIAA1549L, KIF13B, KLF14, KLHL33, KLHL34, KLHL41, KRT85, KRTCAP2, KY, LANCL3, LDHC, LIG3, LIN7A, LINS1, LIX1, LMF1, LMO3, LOC400499, LOXL1, LOXL2, LPA, LRCOL1, LRRC15, LRRC7, LRRC8B, LRRTM1, LY75, LYSMD4, MAFB, MAMDC4, MAP2K3, MAS1L, MCRIP1, MEDAG, MFGE8, MGP, MICALL2, MLPH, MMP14, MPIG6B, MPLKIP, MPV17L, MPZ, MRGPRX2, MROH1, MRPL54, MS4A2, MSL2, MST1, MT-ATP6, MT-ATP8, MT-CO1, MT-CO2, MT-CO3, MT-CYB, MT-ND1, MT-ND2, MT-ND3, MT-ND4, MT-ND4L, MT-ND5, MTHFS, MUC12, MXRA8, MYB, MYH3, MYO1E, MYOT, NAGS, NAV2, NCOR2, NDOR1, NDRG2, NDUFA9, NETO1, NFASC, NFE2, NNMT, NOS1AP, NOXO1, NPIPB13, NR1D2, NR4A3, NRXN1, NRXN3, NT5C1A, NTM, NTN1, NTN4, OPLAH, OPN4, OXTR, P2RY2, PAGE4, PAIP2B, PAK3, PAM, PAMR1, PBX4, PCLAF, PCSK1, PCSK2, PDE1C, PDLIM1, PGCKA1, PGGHG, PGM2L1, PHETA1, PHLDA2, PIDD1, PIK3R1, PLA2G2C, PLAC8L1, PLD5, PLK5, PLXNB1, PMP2, PODXL, PPP1R13L, PRKCA, PRLHR, PRR16, PRRT3, PRSS23, PTCHD4, PTGER1, PTGER3, PTPN13, PTTG2, PXN, PYGB, PZP, RAB40A, RASA4, RASA4B, RASGEF1C, RASL10B, RELL2, REPS2, RFTN1, RGS13, RGS2, RGS9, RHO, RHPN1, RIMS4, RND2, RNF166, ROGDI, RPE65, RPRM, RTN4, RUNDC3B, S100B, S100Z, SACK1D, SAPCD1, SCAMP5, SCAND3, SELE, SFRP5, SGMS2, SH3GL2, SH3PXD2B, SIAH2, SIGLEC8, SLC16A1, SLC16A9, SLC19A2, SLC19A3, SLC27A6, SLC29A4, SLC39A14, SLC51B, SLC52A2, SLC75A1, SLC7A4, SLC8A3, SLC9A5, SLFN13, SLITRK4, SLITRK5, SLITRK6, SMAGP, SMOC1, SOD3, SOX10, SPC24, SPDYE1, SPECC1, SPEF2, SPIN2B, SPMAP2, SPOCD1, SPOCK3, SPSB1, SRPX2, ST8SIA6, STAB1, STC1, STK32B, SUSD6, SVIP, SYNC, SYT11, SYT12, SYT17, SYT5, SYTL4, TAF10, TAF7L, TCIRG1, TEAD4, TENM1, TESK2, TESPA1, TEX15, TFAP2C, TG, THBS2, THEMIS2, TIPARP, TK1, TLE6, TMEM218, TMEM221, TMEM255B, TMIGD3, TMOD4, TMSB4X, TNC, TNFRSF8, TNXB, TRIB1, TRIM29, TRIM73, TSLP, TTPA, TTYH3, TUFT1, TWIST2, TYRO3, UBE2QL1, UBXN10, UHRF1, UNC13A, UNC5A, UQCC4, URB1, VAT1L, VAV3, VCAN, VDR, VSTM5, VWDE, WNT5B, XIRP1, XKR4, ZBTB39, ZCCHC12, ZFP3, ZNF331, ZNF358, ZNF518B, ZNF536, ZNF599
Column: 43032_2025_1893_MOESM4_ESM.tsv--SYMBOL

Paper: PMC12271253
